Gene lists read by software from the paper's tables and supplementary files (Rummagene). Names were converted to human gene symbols, whatever the organism studied; row order is not kept.

Genes (8): COG1 BMPER COL2A1 TCOF1 NF2 SOX9 COL11A2 SLC26A2
Column: 381_2020_Article_4642.nxml--Gene_or_chromosomal_region
Caption: are also known to predispose to spinal pathologies. These conditions are described in Table **2**  Clinical and molecular genetic features of syndromes known to be associated with both Pierre Robin sequence and spinal pathologiesSOX9COL2A1SLC26A2UnknownCOG1COL11A2BMPERdel 22q11.2TCOF1NF2del 12q

Paper: PMC7300078
